Paper: PMC4300501
Source: Rummagene, which extracts columns of genes from supplementary tables. Genes are given as human symbols even where the study used another organism, and not in the table's order.

Column: srep07915-s1.pdf-2-Unnamed_32
Caption: Supplementary InformationSupplementary Information
Genes (161): AKAP9 ZNF177 DNAH8 PDE4DIP LMTK2 CACNA1B UIMC1 ESPNL TSPOAP1 HLA-C FLG2 LOXHD1 TRAPPC8 TBC1D9 PCDHB16 SERPINB8 SAXO2 AMZ1 COL4A4 PRRT3 COA7 TCOF1 AKR1A1 CDIN1 CYP26B1 FLG DNAJC13 OR8H3 STK36 CCL8 CDK5RAP3 ACD SECISBP2L CTAGE1 A2ML1 ZC3H3 SPATA16 RESP18 FREM2 SI PCSK9 C12orf56 DENND2B OR4N2 C11orf16 MYO10 STING1 APOBR ANKRD30A OBSCN SLC25A21 ABO ZNF578 SPNS3 ZNF85 PHC2 WDR76 DISP3 EIF2A ZNF280D PANX3 VEZT KRTAP10-3 APOBEC1 IGSF3 HRG LY75 ASAP2 OR2L3 CNOT12 SLC9C1 OR6C74 VPS13C ENPP6 ZNF654 H1-2 CELSR3 HHATL DSC3 WDR1 APC HRC OR8D2 MYCBPAP OR4C45 ENDOD1 RPS6KA1 CNDP1 PRB1 ATAD5 DNAH7 TYW3 NDUFV2 SNCAIP DEFA6 ZNF343 HNMT AKAP19 SDCCAG8 ZSCAN12 AGT OR52E4 ODF1 MT1E MRGPRX3 REXO1 SS18 LRTM2 NPAS4 APOBEC4 SPTBN5 CCDC146 ANOS1 TTC4 POU5F1B VWDE ZNF462 OR52E6 AKAP1 SMC6 FCER1A ATP10A UGT2B10 ZNF761 MUC20 PLD2 MTNAP1 MYO16 OR4D1 FAM20A OR5F1 LRBA NFAT5 PDE4A OR10G9 KCNV1 TSLIG2 MST1R ZNF519 TSPYL1 AASDH COL5A3 LAMA1 KATNAL2 RAPGEF6 TBC1D25 SERPINB13 C1RL PRKDC CD300LD LINS1 ABHD5 ACAA2 DNAH17 SSX2IP RRP8 ZUP1 PRRG4 IL20RA OR5AN1 EPG5

Column: srep07915-s1.pdf-3-Unnamed_33
Caption: Supplementary InformationSupplementary Information
Genes (35): FCER1A NFAT5 HNMT OR5AN1 MTNAP1 ABO CDK5RAP3 MYCBPAP OR2L3 STK36 CCL8 ENPP6 STING1 SAXO2 DNAH7 MYO10 POU5F1B FREM2 SS18 OBSCN SLC25A21 CACNA1B C12orf56 LRTM2 APC AMZ1 CDIN1 AASDH SNCAIP NPAS4 LOXHD1 ZNF519 PANX3 PDE4DIP HRG

Column: srep07915-s1.pdf-4-Unnamed_1
Caption: Supplementary InformationSupplementary Information
Genes (10): HNMT AKR1A1 ABHD5 STK36 PLD2 RPS6KA1 AASDH SNCAIP PRKDC SI

Column: srep07915-s1.pdf-5-Hugo_Symbol
Caption: Supplementary InformationSupplementary Information
Genes (44): AKAP19 VEZT ACD TSLIG2 DENND2B LRTM2 TCOF1 COA7 AKAP9 EIF2A AMZ1 SPNS3 SPATA16 ZC3H3 OR2L3 OR4N2 APOBR C12orf56 OR6C74 CELSR3 ANOS1 CCDC146 OR52E6 SECISBP2L CNDP1 ABO DISP3 CYP26B1 ODF1 OBSCN ANKRD30A KRTAP10-3 PRKDC ZNF280D ATP10A TBC1D25 IGSF3 LINS1 TSPYL1 OR52E4 FLG PCSK9 RPS6KA1 RESP18

Column: srep07915-s1.pdf-6-Hugo_Symbol
Caption: Supplementary InformationSupplementary Information
Genes (45): FREM2 WDR1 LRBA SMC6 EPG5 SPTBN5 TTC4 PANX3 A2ML1 SAXO2 MYCBPAP ZUP1 SLC9C1 MYO10 REXO1 DSC3 MTNAP1 FAM20A OR8D2 ZNF578 DNAH7 HRG ZNF761 C1RL TSPOAP1 VPS13C PCDHB16 MUC20 ZNF519 RRP8 PHC2 ZNF85 PRRG4 AASDH PDE4DIP OR5F1 SERPINB13 MYO16 STING1 C11orf16 STK36 CD300LD APOBEC1 HRC FCER1A

Column: srep07915.nxml--Hugo_Symbol
Caption: variant loci (mutations) were enriching in response to TMZ-treatment in vitro. As shown in **Table 1**  The selected list of genes where VAFs enriched above 70% and/or the genes significantly altered relevant pathways as revealed by IPA in A49910 and M45481ST5OBSCNPTCHD2AKAP9RPS6KA1ANKRD30APRKDCFREM2BZRAP1ZUFSPAASDHSTK36
Genes (12): RPS6KA1 DENND2B ZUP1 DISP3 FREM2 AASDH PRKDC AKAP9 TSPOAP1 OBSCN ANKRD30A STK36
